Paper: PMC4349193
Gene lists read by software from the paper's tables and supplementary files (Rummagene). Names were converted to human gene symbols, whatever the organism studied; row order is not kept.

Column: main.pdf-0-Primer_name
Genes (12): HTR1E, PSMD1, RPS13, RPS15, RPS16, RPS17, RPS18, RPS19, RPS21, RPS26, RPS28, RPS29
